Paper: PMC5026342
Gene lists read by software from the paper's tables and supplementary files (Rummagene). Names were converted to human gene symbols, whatever the organism studied; row order is not kept.

Column: pone.0162866.s001.xlsx-Table_A-Gene; pone.0162866.s001.xlsx-Table_B-Gene
Caption: in all 11 populations analyzed by the Affymetrix DMET™ Plus platform (Table A in **S1 File**)  Table A. Minor allele frequencies of the 36 main actionable pharmacogenomic biomarkers that have been analyzed among the different population groups [number of samples (n) analyzed are shown underneath]. Minor allele frequencies in boldface are statistically significant compared to the European average (please refer to Table 2 for the corresponding p-values). Table B. Prevalence of the PGx biomarkers, based on the star alleles nomenclature of individuals in the populations analyzed by the Affymetrix DMET™ Plus platform. Abbreviations (as defined by the DMET console): UNIQ+UNK: Unique annotated haplotype pair, with other haplotype pairs requiring unannotated haplotypes also possible; MULT+UNK: Multiple annotated haplotype calls possible, with other haplotype pairs requiring unannotated haplotypes also possible; NC/PRA/NA: NoCall, PossibleRareAllele, or NotAvailable call for one or more markers resulting in multiple haplotype pairs. Table C. Summary of the various commercially available TaqMan Assay IDs for each of the actionable pharmacogenomic biomarkers screened in this study.(XLSX)  Click here for additional data file
Genes (9): NAT2, VKORC1, TPMT, CYP2D6, CYP2C19, UGT1A1, CYP2C9, DPYD, SLCO1B1

Column: pone.0162866.s001.xlsx-Table_C-Gene
Genes (9): G6PD, VKORC1, SLCO1B1, CYP2D6, TPMT, DPYD, CYP2C19, CYP2C9, NAT2
